Gene lists read by software from the paper's tables and supplementary files (Rummagene). Names were converted to human gene symbols, whatever the organism studied; row order is not kept.

Genes (123): A2M ABCA8 ABHD14B ACAA2 ACADSB ACMSD ACO1 ACOX2 ACSL5 AGTR1 AHCY AKR1D1 ALB ALDH1B1 ALDH1L1 APOA2 APOA5 ASGR1 BAAT BHMT BKGD BPHL C1S C9 CA2 CAT CD81 CDA CEBPB CHI3L1 CHRD COMT CSAD CYP39A1 CYP8B1 DCPS DDC DHRS1 DPYS EGFR EGR1 EIF5 EPHX2 ETFA F11 F5 F9 FAM20A FMO4 FN1 FOXA2 FST GATM GJB1 GNE GPLD1 GPX3 GSTZ1 HABP2 HADHA HADHB HAO1 HGD HMGCL HOGA1 HRG IDO2 IGF1 IGF2 IGFBP1 IGFBP2 KLF6 KLF9 LAP3 LBP LEAP2 LECT2 LGR4 LRG1 LURAP1L MAN1A1 MGLL MRPL34 MSRA MST1 MTHFD1 NIPSNAP1 NIT2 NR1H4 OTC PBLD PDIA4 PECR PEX19 PGM1 PIPOX PKLR PLIN5 PON2 PROZ PXDC1 RAB17 RBP4 RBP5 RETSAT RGN SDC4 SERPINA11 SERPINA3 SERPINA5 SERPINF1 SERPINF2 SHMT1 SLC22A7 SLC22A9 SPP2 ST3GAL6 TKFC TMEM230 TMEM59 TNFSF14 USP2 VNN1
Column: mmc2.xlsx-Hepatocyte-Gene
Caption: ML-induced genes are associated with all key liver cell types in armadillos (Figures 3H–3L; **Data S1**)  Data S1. Differentially expressed genes in ML-infected versus control armadillo liver based on cell-type-specific annotation from scRNA-seq data from adult human liver,42 related to Figures 3 and 4

Genes (69): ACAA2 AHCY ALDH1B1 ANXA4 BKGD CA2 CCL2 CHCHD2 CLDN4 CNOT12 COMT CST3 CTSH DCPS DRC11 EGR1 EIF5 FGFR2 FGFR4 FKBP4 FOS FOXA1 FOXA2 GJB1 GSTK1 HABP2 HADHA HADHB HNRNPK HOGA1 IRF6 JUN KLF6 LAMB1 LAMP2 LDOC1 LGALS3 LGR4 LURAP1L MGLL MORF4L2 MTCH1 MYL12A MYL12B NENF PLK2 PLPP2 PON2 PPA1 PXDC1 RAB17 RBBP7 SDC4 SERPINA3 SERPINA5 SLC37A4 SMARCD2 SNX3 SPP1 STAT1 TAGLN2 TM4SF1 TMED10 TMEM59 TOB2 TPI1 USH1C VMP1 WDR72
Column: mmc2.xlsx-Cholangiocyte_EPCAM_bilary-Gene

Genes (59): A2M ACTA2 AGTR1 ANO6 ARL13B ARRDC3 BMP4 C1S CALU CCL2 CD81 CEBPB COL3A1 COL6A2 CRTAP CSAD CXCL9 DPY19L1 EMC10 EMILIN1 FN1 GPX3 IFIT3 IFRD1 IGF1 IGF2 IGFBP5 IGFBP7 ISG15 KLF6 LAMP1 LGMN LIMS2 MAN1C1 MGLL MMP19 MORF4L2 MX1 MYL12A MYL12B NID1 PDIA6 PLK2 PLVAP POSTN PXDC1 QSOX1 RAB7A RSPO3 SERHL2 SERPINF1 SHISA5 SNX3 SRSF4 TAGLN2 TM4SF1 TNFRSF1A TOB2 TPI1
Column: mmc2.xlsx-Endothelial_Stellate_MyoFB-Gene

Genes (60): ARF6 ATP2B1 CD163 CD44 CD5L CD81 CEBPB CHRD CRTAP CSF1R CST3 CTSH CTSS CXCL10 CXCL12 CXCL9 CXCR4 EMC10 FCER1G FOS FST GPNMB HLA-DPA1 IFI44L IFIT3 IL13RA1 IRF2 IRF7 IRF8 JUNB KLF6 KMT2E LAMP1 LGALS3 LGMN MMP19 MNDA MPEG1 MST1 MTHFR MX1 NCOA4 PLA2G7 PLIN5 RAB7A RGS1 SNX3 SPP1 SRSF7 STAT1 STAT3 TAGLN2 TCF7L2 TNFSF14 TRIM14 UBE2L6 VCAM1 VMP1 WHR1 ZRSR2
Column: mmc2.xlsx-Kupffer_cells-Gene

Genes (56): ABRACL ARID5B C14orf119 CCL5 CD2 CD244 CD247 CD27 CD37 CD3E CD44 CD8A CD96 CHCHD2 CHD2 CHD7 CXCR4 DDX24 ERP29 FAM177A1 FCER1G FOS FYN GPCPD1 GSTK1 HEXIM1 HNRNPH3 HNRNPK IL18R1 IL7R IRF1 IRF8 JUNB KDM5A KLRK1 MBNL1 MED1 MTFP1 MYL12A OST4 PHF20 PRPF8 SHISA5 SIRT2 SOCS1 SRSF7 STAT1 SUN2 TGFBR2 TMEM243 TNFSF14 TNRC6C TRIM14 UBE2L6 UFC1 YARS1
Column: mmc2.xlsx-NK_NKT_T_cell-Gene

Paper: PMC9729881
